Gene lists read by software from the paper's tables and supplementary files (Rummagene). Names were converted to human gene symbols, whatever the organism studied; row order is not kept.

Genes (39): AASS, APRT, ARHGEF16, COL14A1, CTTNBP2, CZIB, DCPS, DDAH1, EGR1, FASN, FOS, FOXRED2, GADD45B, GALE, IGF1, KLB, KYAT1, LAD1, NDUFB5, NEIL1, NELL2, NGFR, NOCT, NUDT6, PCYOX1, PEBP1, PFKFB3, PHYHD1, PLIN2, RASSF6, RDH16, RORA, SLC1A1, SLCO2A1, SORBS2, SQLE, TNFAIP3, TPMT, UGDH
Column: ajas-20-0342.nxml--Gene_name_or_description
Caption: proteins were annotated, were identified. Only 11 genes overlapped between the DEGs and DEPs (**Table 1**)  Comparison of differentially expressed genes between pairwise groupsReported1)-NOCTSLCO2A1FOSGADD45BIGF1SQLEFOXRED2UGDHTNFAIP3EGR1SLC1A1ARHGEF16KLBNEIL1RORACTTNBP2PFKFB3NELL2RASSF6RDH16APRTPCYOX1PEBP1PLIN2SORBS2LAD1KYAT1DDAH1FASNNDUFB5PHYHD1AASSCZIBNUDT6TPMTDCPSCOL14A1GALENGFR

Paper: PMC8100475
